Paper: PMC9281170 (part 4 of 10)
Gene lists read by software from the paper's tables and supplementary files (Rummagene). Names were converted to human gene symbols, whatever the organism studied; row order is not kept.

Column: 12859_2022_4817_MOESM5_ESM.xlsx-Wilcox_B-Marker_detection_results_in_Human_Cell_Atlas_Human_-PBMC_data_set_for_all_evaluated_methods; 12859_2022_4817_MOESM5_ESM.xlsx-T_B-Unnamed_0; 12859_2022_4817_MOESM5_ESM.xlsx-LR_B-Unnamed_0; 12859_2022_4817_MOESM5_ESM.xlsx-MAST_B-Unnamed_0; 12859_2022_4817_MOESM5_ESM.xlsx-ROC_B-Unnamed_0
Caption: cell type and data set are provided in Additional files 1, 2, 3, 4, **5**  Additional file 5: Results of markers detection for HCA-PBMC dataset with sc2marker and other competing methods
Genes (2275): LAMTOR4 ATP5F1C RPS6KA3 FKBP8 H2AZ2 PDE4D TBC1D2B UQCRB TMED8 PRDX6 USP8 LST1 P2RX5 DERL3 ZBED11 CD36 FNDC3B LACTB ENO1 PARP15 HCST RNF144B CHPT1 PRDM2 TAF1D RB1 DOP1B OSM PHF6 PLPP5 MEF2A AIF1 BEX3 TSPYL1 TRABD WASHC4 GRINA C9orf72 NDUFS5 CD84 SLC66A3 CIAO2A SH3KBP1 CBR1 EVL ARHGAP24 CLEC4D GZMM LILRB2 PA2G4 FXYD5 UPF2 ZC3H12A RGS18 GPR35 HSP90AB1 THEMIS2 BLVRA ZFYVE16 SET YBX3 RAB2A PBXIP1 KDM1B ARF3 ARHGAP18 MALT1 SPPL2B FBXW5 TES PPP1R15B CASP1 NOTCH2 INPP5D DDX3X MTURN JUN GLB1 BNIP3L RPL4 SEC11C SETD3 RCOR1 CD68 HLA-DMA RPS7 NFIL3 CELF2 PACS1 MICU1 RPS20 BIRC3 H1-10 FLOT1 IQGAP1 PICALM LPAR6 MACROD2 STX16 GNS RNASEH2B CD93 SYK TMEM91 CYTH4 TNFSF8 IER5L PDCD4 ASXL1 SLC39A10 RNGTT RPSA NSG1 GPR155 KLF10 STEAP4 HHEX C5AR1 FGR GLG1 PRF1 SMAP2 APLP2 TRA2B GPBP1 KLRF1 FOS TNFRSF13B SYPL1 RNF181 BASP1 LILRA2 G6PD NPM1 POU2AF1 PLXNB2 MYL12A NAA38 ZBTB7B STT3B RFLNB FHL3 N4BP1 DUSP3 DHRS7 MAP3K3 CEBPA ATP6V1B2 EIF4E3 CDK13 CCSER2 CTNNB1 CD8B TPP1 TXN FBXL5 RHOA SH3BP5 TAPBP MFNG HBA1 EGR1 PXN LMO2 CHD2 ZNF107 COX6B1 BHLHE40 CNOT6L VPS29 RIT1 CDCA7L NDUFV3 ZNF439 ZNF821 MIDN LRRN3 TACC1 HSP90AA1 GTF3C1 TBXAS1 DAB2 RASGRP3 SPON2 ATP5MK HEXB TSPAN13 GSN TALDO1 RAB1A SPOCK2 VPS28 CXCL16 TBC1D4 FCHSD2 MYADM TAOK3 CD164 AGO4 ASAH1 CD99 SP110 ISCU UBXN1 TENT5A RPL10A VDAC3 ZNG1E AAK1 BBX F2R AURKAIP1 EPB41L2 GLO1 MAFB SELENOF CDA RBM26 PGK1 CD2 DNAJC5 SRSF10 MAPRE1 JUNB LAT2 CCSER1 MCTP1 NR4A1 RPL13 BTLA COXFA4L3 BAX HLA-DQA1 ATP5MG ATP6V1G1 ACBD3 FAM13A PLXND1 PRKCB GMFG PSTPIP1 PAPOLA CD1D OFD1 TNF PRMT2 TAX1BP1 SUMO3 RAC1 CSF2RB AKT1 SELENOS TLR8 GNPTAB OSCAR CFL1 DAZAP2 ANXA2 HIF1A FES ABHD17A RAB7A CD81 ETS1 IFIT2 MTHFD2 ATG3 EMC6 SLC31A1 GYPC CITED2 SLC50A1 SMCHD1 TNIK EFHD2 RPS23 TPP2 CD72 CALM1 IDH2 GCH1 LRRC25 CDK14 PTPN12 FCER1G CD300LF SOD2 COPA FYN DHTKD1 E2F3 LBH SESTD1 SECTM1 ATP11A ACTB SIRPB1 AGFG1 GABARAP HERPUD1 MPC1 SEC11A AP2A1 ADK CHMP2A SSR1 RPL37A CX3CR1 ITM2C SRA1 GPATCH11 RBMS1 AP2M1 ZBED5 CRISPLD2 MDM4 BIRC2 KLF2 FURIN PRKAR2A RUNX1 SPIB RNF19A SASH1 MBP CD46 SLC71A2 DGCR6L MIER1 HLA-F PSMA6 LDHB HSPA4 FAM111B SLC11A1 ETHE1 TMSB10 MPEG1 DOCK5 HADHA STAP1 MVP MPP7 MGAT1 CEP78 CD300A TSPAN3 RPL8 MAP4K4 HLA-E CHMP5 FAM107B SNX18 IFI30 HSP90B1 RAB3D PTPN7 CDC40 ABHD5 WDR83OS KCNG1 SECISBP2L MSRB2 PLEC RASA3 RPL27A GAB3 EEF1D PLXDC2 GSTK1 MCOLN1 WDR26 TYROBP ANKRD13A AP2S1 DNAJC3 VSIR BLNK IVNS1ABP ATP5ME HLA-DOA RERE CD82 CLMB LILRB3 CCNG2 PSMA4 HLA-DPB1 SAR1A MS4A7 HIPK1 SGTB EBF1 DCK CTSB ZMIZ1 AQP3 ARHGEF3 PSMA7 CCND2 KMT2E FAM3C MOB1B NDUFB10 ARPC5 RTN3 CHST12 SPI1 IL4R ATG2A TBC1D22A VAMP3 LYPLAL1 RIPOR2 BRI3 CD44 ERO1A P2RX4 MAL CAB39 MBOAT7 ATP5MC3 CYTIP RNF7 TLK1 ORAI2 RCBTB2 NT5C3A CD24 ARFGEF1 RBL2 APPL1 DPYD PPP1R15A TMEM33 LSM2 RHOT1 LUC7L3 CALCOCO2 PDE4B C1orf162 BACH2 RNMT RPL19 PXK WEE1 GPBAR1 RPS28 MT-ATP6 TPMT IL32 BCL7A NPL SYNGR2 RPS11 IFITM3 TOMM7 HLA-DRB1 TLR2 PARP4 APOBEC3C LTB LAP3 WDR11 RPS21 ADAM19 NCF1 TNFRSF13C NPEPL1 LAPTM4A ATG16L2 KIAA0513 PDLIM1 KCNE3 JPT1 RUNX3 ERN1 EPB41L3 ZFP36 PCMT1 MARCO BCAP31 PSTPIP2 B4GALT5 GZMK TSC22D1 IFI27L2 TRIM22 SYNGR1 TNFRSF25 MAP3K8 SNAP29 TMEM154 HMGN2 COX7B TET3 NDUFA11 COXFA4 CEP85L SEPTIN6 NFKBIA RNH1 GNPDA1 C12orf42 REL RNF11 ARHGEF40 RPL3 ATP5PF EIF3F RASSF3 HLA-A HRH2 VIM PCF11 PAXX NDUFS8 RASSF5 ST6GAL1 ROGDI RABEP2 CNTNAP2 SMARCC1 CCDC6 NFKBIZ CXCR5 IQGAP2 RILPL2 RGS2 AIM2 TXNIP MARCHF2 AKIRIN1 CLTC LRRC8C LSM7 FBP1 ATP10D ITPRID2 MT-ND4 ARHGAP27 ADGRE2 GAA DIAPH1 NHSL2 XBP1 FGD4 MAP3K20 FAABTP NAPA GADD45B DNASE2 IRF1 PARK7 PYCARD UBE2L6 ATP6V0B CD96 HMOX2 RPS6 APBB1IP NDUFA1 NIBAN3 HNRNPAB GLT1D1 TMEM167A CD300C TTC38 WSB1 ATP5F1E RXRA ARID1B SNX20 RHEB LYST CTNNBIP1 RETN PSMB3 MTMR6 RPS27 MICOS10 TMEM170B NPTN ZDHHC21 RBM38 SCARB2 MEGF9 LMAN2 CSF1R CHD9 SAV1 GATAD2A THEMIS CEBPB EREG SIPA1L3 S100A11 COL19A1 EIF3A NOSIP H1-0 CKLF CLEC12A DENND5B RIPK2 PILRA ADAMTSL4 ATP6V1E1 APOBR PARP8 TPT1 STK17A MGAT5 FAM89B SRGAP2B GBP2 TGFBR3 IFT57 RNF125 BANK1 GRN S100A10 MRPL33 HNRNPF ARF1 PIKFYVE TP53INP1 ACTR3 CD74 FMNL1 SUPT4H1 RNPEPL1 TMEM176B PRKCQ SPG21 UPP1 MRPL20 CHP1 CALM3 NUMB GASK1B LPCAT2 CHD3 GIMAP7 ITSN2 RPS25 OAZ1 CREG1 CAMKK2 WDR82 GAPDH GBP3 ATF7IP RBPJ TCF7 ARHGEF1 JDP2 RPL12 H2AZ1 PKHD1L1 ATP5MJ RPN1 SERINC5 CCR1 DSP CHCHD10 GNB5 SHTN1 GBP1 ITK DDAH2 IMPA2 NGLY1 LEPROT NBPF19 LGALS1 SMDT1 ATP2A3 STX10 AHNAK PTTG1IP RER1 LIMD2 ITGAE HSPA1A RHOU LMNA SIGIRR EAF2 ARHGAP26 HIPK3 PSMC1 SH2D2A SERPINB6 APMAP BCL2 GPR18 NIBAN1 TIPE2 TAPT1 DDX60L IFI44 CCR2 ARPC1B PIM1 MT-ND6 PLAGL2 VAPA LEF1 JAK1 RPS12 PPDPF TWF2 GNAQ TBX21 SSPN MARCHF9 PLSCR1 TNFSF13B BCL2A1 MYO1G SCAF11 TMOD3 RPL7 TPGS1 PIP4K2A PLK3 TOR2A ZNF274 ZNF292 TESC CD22 DICER1 QRSL1 SULT1A1 TRPS1 HSD17B11 KLRD1 RPL27 CTSA OXNAD1 APP CUX1 SLC15A3 CD40LG IL1RN PKIG SAMD3 GABARAPL1 IFIT3 MAF LRMDA RACK1 NCF2 ZSWIM6 AMPD2 MT1X PDIA3 CIRBP ATP6V0D1 TIMP1 HACD4 NDUFB9 USP6NL PSMA5 RPS9 CDC25B TAF7 SMCO4 SPTBN1 GIMAP2 AKAP13 THEM4 CD28 RPL28 ERBIN ITM2A CITED4 ICAM1 GPR160 ATP5F1B PHTF2 CTSL SORT1 IER3 CD247 CHST2 CYCS TIGIT TRA2A PTPN18 STRBP DGKZ TRAM1 ATOSB TIMM13 CAPNS1 ODC1 TSPAN32 CTNNA1 GIMAP6 ADAM28 CD300LB BLOC1S2 MGST1 PPIG PPP3CA RPS27A EIF1B TPD52 CTSD UBE2B FKBP5 JAML CAMK1 FCRL2 VTI1B PLCB2 EEF1A1 PSME2 CTSC ADISSP SPTSSA MATK OAS2 KLHL14 PGLS IQCB1 TSC22D4 CLEC4A SLC40A1 AGPAT5 MGST2 DOCK2 VEGFA NCOA1 MNT NAP1L1 RPL23 UQCRQ FOXP1 LPIN2 CD8A TIAM1 IPCEF1 ZMAT1 CD58 PRMT2IP CBX6 AIDA CLIP4 PTPN1 HMGB1 S1PR5 CISD3 SLC38A1 CLTA NAIP H3-3A SOAT1 PGD HMOX1 RPS29 USP3 PNISR ALDH1A1 MORF4L1 NAGA OTULINL TMEM50A GNG5 VCL CAP1 TSPAN33 SRGN ANKRD49 RUFY1 MEFV AHR FLII AMFR KIF2A RAB31 NUDT16 SLC2A4RG TNFSF10 TGOLN2 SIGLEC7 DENND2D PCNX1 NBEAL2 TXK MLLT6 PRKAR1A PRKACA DGKD ITGB1 SAT2 HSPA8 WDFY4 GNB2 PGRMC1 FCRL6 PITPNC1 RPLP2 PLEKHB2 LDHA S100A12 PHF19 ARPC4 GIMAP8 CD63 CD226 SRSF3 PDE4A TRAF3 BCL11B STK38 MED15 TENT5C DUSP22 QKI ATP2B4 SLK CCNY GZMH RPL9 PTPRE CXCR4 NRG1 RGL4 RAP1B MGAT4A RPL17 NUP50 LRP1 CNTRL BCL9L UBL3 GLIPR1 CD52 NDUFA12 METTL8 AQP9 NLRP1 LRRFIP1 SERP1 CEMIP2 ARL8B PYHIN1 MACROH2A1 YWHAE PTPRJ STOM ATP6AP2 RPL7A KIF5B ACP5 CD300E GCHFR LSP1 NLRP12 SORL1 BCL6 RARA NSD3 C1orf21 UVRAG DNAJC1 ZCCHC10 HDAC9 TAOK1 P2RY10 NARS1 CD163 ASAP1 SYVN1 SHKBP1 FGD2 PRKCD PTGER2 RPS5 TGFBR1 MAN2C1 IL1B ADARB1 CIMAP1B TMIGD2 PRAM1 RPS16 ABI3 LILRB1 ARF5 SPTLC2 EIF3D VAMP8 SF1 PPM1M HCLS1 ADIPOR1 PEPD BCL3 RCSD1 RPS2 FPR1 RNF19B NOP53 ANKAR TMEM59 CPVL ITPR1 ATP6V0E1 CNPY3 RPL22L1 TLR4 ADD1 HLA-C MX2 ITGA4 ARHGAP9 QSOX2 PARP9 FAM50A MBNL1 SLC25A42 BHLHE41 STAT1 RBP7 CAPZA2 CD53 FOXO3 QSOX1 CST7 NBR1 TKT PGAM1 EML4 PTPN4 CYRIA ATP5MC2 ZNF791 SFXN1 MTPN MSN JUND LTBR RIN2 HINT1 PSMA1 OSTF1 RPL13A TCF3 ATOX1 MAPKAPK3 SLFN12L PLEKHF2 ITGA5 ADI1 ADAP2 DYNLT1 RPS15 CD69 DUSP23 WNK1 ATP6AP1 SPNS1 TPM1 AFTPH UBE2J1 TRIOBP TTC39C HYCC1 PPT1 PTAFR SH3BP1 PTGDR COX5B UQCR11 BLK MT-CYB APOL6 ASGR2 IL6ST C19orf38 HLA-DOB IRF2BP2 SH3GLB1 NCOA4 PCDH9 RBBP6 UBE2L3 ZDHHC20 VCAN RPS13 ISG20 ATXN1 DRAM2 PTGER4 RPL38 BRD3 ARHGDIA PSMB1 ATF3 MT-CO1 LCP2 CERK SHISA8 TFEB CYB561A3 STAB1 LGALS9 RPL14 C12orf75 HELZ MZB1 ANAPC15 SHMT2 SH2B3 GLIPR2 GPR65 CAPZB HVCN1 GZMB NCOR2 AP1S2 SLC3A2 LMBRD1 DYNC1H1 CSRNP1 PRSS23 IFI6 RPL10 FAM110A PRKCH IL13RA1 LCP1 SERF2 DIP2A POLR2L HBEGF ZBTB24 KIAA0930 MICAL3 ITGB2 LASP1 WDFY3 PECAM1 CREB5 COL4A4 TESPA1 UQCR10 RPL11 UQCRC1 CD180 TSPO CXCL8 NOC3L FUS UBA52 IGFBP7 CCNI IRS2 FCGR1A ATP6V1F LRPAP1 CCDC85B SUB1 AZIN1 PADI4 HCK CASP8 RPL35 PPP3CC KLF3 FUCA2 HLA-DPA1 PPIF EIF3M TNFAIP8 CERS2 STAG3 SERPINA1 MIMS2 HNMT MYOF UBL5 ADAP1 GNAI2 PIM3 ARL6IP5 CARD16 ARRB2 ZDHHC23 PPIA DEF6 ACTN4 ITPRIPL2 ADGRE5 RPL34 CD19 MMP24OS TRAPPC1 MAP3K11 BPTF GPX4 S100A4 VAV3 IRAK3 SH3BGRL3 RASGRP1 PDLIM5 VASP MLLT3 JOSD2 HK3 ELOB TM9SF4 KCNAB2 CENPC ATP1B3 DPYSL2 CDKN1C SSBP3 LITAF HMGN1 BACH1 APBA2 VOPP1 TMT1A TIMM8B RHOC CDKN2D CLEC7A BMP2K CSTA SEC61B SLC2A3 LDLRAP1 H2AJ THRAP3 TRIM14 RBX1 SNX2 TPST2 UBE2D2 CEPT1 AKR1C3 LSM10 TMEM243 DYNLL1 CD7 MYBL1 C3AR1 SP140L RPS19 CFD EIF2S3 TMEM123 GRK2 ETS2 EVI2A CSF2RA PLXNC1 SUZ12 PTMS IL2RB BCAS4 CAMK2D STX11 WIPF1 PWP1 HIGD2A TIFA GNAS HEBP1 GUK1 H1-4 CYP1B1 ASH1L WAS ANKRD13D CNR2 OPTN CMIP CAMK4 PNN FAR1 RPL21 PAX5 SPAG9 SLAMF7 CXXC5 BATF3 TRAK1 TPI1 CD302 ARHGAP25 GPR171 XRN2 RRBP1 MKNK2 GCA RAB5IF MT-CO2 RNF149 DAPK1 CCL5 PIK3C2B MRPL41 SETBP1 FGD3 TM9SF2 C12orf57 PRP4K CAPN2 SQSTM1 ACAA2 KIAA0232 RALGDS HMGN3 ZRANB2 RHOH COCH GNA15 LFNG G0S2 JCHAIN SMARCD3 GRSF1 MEF2C IL10RA MPP1 SASH3 BZW1 COX7A2L CCDC50 TMBIM6 RNF130 FERMT3 LAMP1 EMILIN2 PARP14 IRF4 RPS3 APAF1 PAWR TPM4 COPE CES1 NDUFA2 TOB1 PRMT1 TMA7 ADGRG1 TMEM127 LILRA6 CNIH4 PFKFB3 SLC27A3 NUP214 P2RX7 DENND5A DBNL TLR10 SH3BGRL TACC3 CLTB MARCKSL1 FAU FNBP4 ZNHIT1 WDR1 SMARCB1 TSTD1 RPS4Y1 UBXN11 TMEM205 SELPLG BROX FTL FKBP15 PLCG2 FCGR2A MNDA RRAS COX8A VPREB3 MFN1 DRAM1 SYTL2 KCTD12 PPP2R5C NDUFS2 JAK2 TCL1A ITGAL MAP2K3 ABCB4 M6PR CARD19 VPS26B RPLP1 METRNL TMEM181 CNFN PKM COX6C BACE2 MAPK14 ATP6V1D UBE2D3 UNC13D PIK3IP1 MLKL SHOC2 ZYX SERINC1 CORO1B UBE2F SLCO3A1 ADCY7 BTN2A2 PGP SERPINB1 SARAF ISG15 ALDH2 HSBP1 DNMT1 DNAJB1 EVA1B TMEM219 CHST11 TIMP2 TCIRG1 RAB8B SPCS2 VMP1 TECR CAST CCND3 DOK2 RNF24 ARFGAP3 PLAAT4 SLC20A1 ALDH3B1 HELB ACTR2 PTPRK GPAT3 CD200 INPP4A IFITM1 KLF13 OSTC NFAM1 DMXL1 ELOVL5 RPL37 MARCKS RPS15A CAMK1D EEF2 ZCCHC7 TRIO TRAF3IP3 RPL29 RAB27A CDC50A CD40 RPL36AL SLC2A6 SOCS3 CD6 METTL26 CYLD ZNF106 OASL CYSLTR1 RASGRP4 RAP2B FKBP1A RCN2 KMO PPM1F FCER2 H1-2 SH2D1A SNRK UCP2 ATOSA CFP SLA SLC31A2 NICOL1 ESYT2 P2RY13 RAB10 PER1 SIPA1L1 HEBP2 RAB8A TTYH3 PIK3R5 NCOA3 VMA21 MT2A HLA-B LEPROTL1 TLN1 HLA-DQB1 FFAR2 BST2 SYNE1 OGFRL1 ZNF581 CCDC141 NAAA NAPRT PREX1 ZNF609 PFN1 ACAP2 VPS26A DENND4A ZFP36L2 GLRX CMC1 LGALS8 IRF8 EIF4G1 FTH1 SNX29 KLRG1 SYNCRIP FOSL2 BEND5 NAGK NRGN SNX22 RELT MFSD1 NQO2 COTL1 SBF2 TCTN1 STAT5B TCF7L2 TTN LY9 RPL5 FUT8 FRY TMEM176A KDELR1 SIRPA SEC62 DMXL2 APOBEC3A LUZP1 MYH9 ACSL4 TMSB4X NPC2 MYCBP2 DAD1 NACC2 CD33 NKG7 TMEM71 FADS3 KIDINS220 NOP10 CANX CHI3L2 SINHCAF CTSW GATA3 CYB5A NELL2 NDRG1 CD3G WWP1 NFKB1 RPL39 CPD KCNK6 SOX4 HLA-DRB5 NDUFA3 GNAI3 GNLY NDUFA13 SLFN5 CHD7 GSTO1 GIMAP1 RPS18 LYL1 FCRL3 BST1 PLAC8 RUBCNL NDUFB3 RAB32 TSC22D3 CRTAP KIF13A AFF4 PPP4C ARHGAP30 LGALS2 GPRIN3 BSG SURF4 CRBN ASCL2 IL18 ANKRD44 S100A6 DAAM1 CCDC69 SNX3 NMRK1 RPL18A SLC24A4 HM13 ZNF318 HLA-DQA2 BID CALM2 CPNE8 CTDSP1 CORO1A SMAP1 EIF4E2 DUSP2 SEMA4D C11orf21 TOM1 ACSL1 DST SIRAL2 LY6E NUCB1 ITGAX ANO6 TRAF5 CPNE5 TRIM8 SP140 PHACTR2 ZMYND8 GLTP SPECC1 AGTRAP STMP1 PPP1CB SERINC3 CSGALNACT2 RASGRP2 APOL3 BAZ2B SLC6A6 RCAN3 CD3D TRABD2A EHD4 IL7R SGK3 FLT3LG TMEM156 SPN FCMR KLRB1 NDFIP1 KRT10 RSU1 GNG7 COBLL1 TFEC HOOK3 ATP1A1 SH3BP2 VEGFB CTDSP2 CCR6 HDLBP SEC61G LILRA1 NDUFC2 NDUFB7 KHDRBS2 PSAP CHCHD5 CCPG1 NAMPT SPATA13 GRAMD1A FCGRT ZFHX3 SEMA4B PPP2R5A MT-ND4L CSDE1 PLIN2 EIF3G PTGS2 STXBP2 DNAJB6 SELENOW NFIC RNF166 LIMS1 CDC42EP3 ZNF92 BTN3A2 MYL6 FUCA1 TRIM38 ZNF721 PAG1 F5 TMCO1 RPL31 RAP1A DDX27 SWAP70 CCL3 BLVRB VAMP5 AOAH STIM2 SEL1L EID1 VNN2 KLF4 OAZ2 RABEP1 DCAF12 MCL1 PLEKHG1 COMMD6 CNTLN EIF2AK3 ANKRD12 SELENOT CWF19L2 ARAP1 DNAJC10 RPS8 RASSF2 ZNF467 FYB1 BBLN ANXA11 SEMA4A RAP1GAP2 TLE1 H4C3 PLAUR TNRC6B RPS3A ERP29 HDGF CCDC32 NDUFA6 IFNGR1 PHC2 TMEM258 ZNF276 TNFRSF17 ABHD2 GBP4 EPC1 DEDD2 TNFSF12 CLIC1 PRDX3 CPQ SUN2 LIPA FCGR3A NOD2 MYC TNFAIP2 LAMTOR5 PMAIP1 INPP4B IL17RA QPCT SLIRP JMJD1C GPR183 UQCRH RPL36 FCRLA PAK1 CCDC191 NDUFB1 HLA-DRA ACAA1 CPT1A GRAP2 SELL ICOSLG TSEN54 CYBB RNF141 RRAS2 SATB1 ADA SCP2 CR2 VPS37B SDCBP RESF1 ANXA1 FAM120A PLEKHA2 RAB5C AP5B1 NDUFB2 RPL23A ADA2 DCTN3 ITGAM TNFRSF1A ARHGEF6 RPS27L NAP1L4 NUCB2 MSRB1 CCDC88C ACADM P4HB METTL9 MRPL57 PHF20L1 COPS9 TIPARP MT-CO3 PRR5 EHBP1L1 CYFIP1 KDM6B PCMTD1 ATP5PB RPS4X NT5E SAP30 HAVCR2 IL6R ZBTB20 LHPP GK5 SAMSN1 MLX CDC42 BCL11A PLBD1 HK1 IDS DUSP1 CSF3R VKORC1 ILK CCL4L2 ANAPC16 RIN3 DDX17 OAS3 TLE4 COMT PKN1 RPS17 TK2 ZAP70 LCK GLUL SNX27 ATG7 TSPAN14 CHURC1 ASGR1 PLEK TMEM134 CSTB HBB PTP4A2 NCK2 RPS26 LTB4R FOSB IRAG2 AKNA ZFAND5 ARHGAP21 BCLAF1 C9orf78 TYMP RPS6KA1 RP9 RPS10 PCBP1 NUP88 SERPINB9 ADAM8 CD79B TNFRSF1B UBE2R2 PIP4P1 HIP1R SKAP1 CIITA PIK3R1 ABRACL FRMD4B MAPK1 ATP5MF SLC43A2 MYO1F GRB2 GBP5 CLEC2D FGL2 RPL35A FCGR2B LAPTM5 ARRB1 TCEA1 MS4A1 LAMTOR1 MGST3 PHPT1 LAMTOR2 CKAP4 SAMHD1 RPS6KA4 CDV3 GAS7 IDH3G EDEM3 MS4A6A TBC1D9 FCN1 PTPN6 RTN4 CD3E LY96 PNOC IFI16 MICAL2 TCF4 HSPA5 FLNA ICAM2 SCIMP EZR SQOR GAPT TLR5 TM9SF3 RAB18 PRKCA IFITM2 TRAT1 CDKN1A TUBA1A PLEKHO2 EHD1 RAB1B GZMA CHMP7 ARID5B EIF4EBP2 LYAR ARL14EP DNAJA1 F13A1 ZNF385A GSTP1 USP15 BLOC1S1 SMC6 FRAT2 CD37 CHST15 CALHM6 RGS10 OST4 MYD88 SEC14L1 S100A9 SLC25A6 NASP UBE2I PDE7A TGFBI DRAP1 SMAD2 STK10 RBM6 ARL4C PDXK BICD1 TAGAP PLEKHG3 CCL4 HLA-DMB FCRL5 ADSS2 PMEPA1 HNRNPDL DDIT4 SLC7A7 PLAAT3 POU2F2 EIF4EBP1 NLRP3 IFNAR1 KIAA0040 MIS18BP1 TUBA1B RHOG SEPTIN9 DIAPH2 CD14 EMP3 CSNK1G3 LYZ PHACTR1 NDUFS6 KIF20B TUT4 NEIL1 WARS1 ATRX HOPX RALGPS2 OSBPL10 SLC12A7 CSNK1A1 SLC9A7 RORA MTMR11 ID2 RPL41 GPCPD1 ATP13A3 GNB1 TRIM73 PHKB ARRDC1 NFE2 SMARCE1 THBS1 MT-ND3 CEBPD ZBTB7A LILRB4 ACER3 HSH2D GIMAP4 STING1 ZDHHC7 PLCB1 FNIP2 RPL6 PYGL USF3 SGK1 CCL3L1 DHRS4L2 GOLGA7 GNG2 ACTN1 HMGB2 RPL26 TET2 ARGLU1 IER2 EEF1B2 COX5A RBM47 CLIP1 CDC14A ANPEP SMIM14 PEBP1 LRRK2 PRDX2 ZEB2 BMAL1 RAB11FIP1 DEK FOXO1 RASAL3 TNRC18 PRELID1 PLD3 MARCHF3 REX1BD PTPRC MAP7D1 PTMA PDE3B TREM1 AGPAT3 PLIN3 CDC37 SCLT1 TSPAN4 TC2N SLC8A1 CLEC4E STX7 RPL15 AFF3 IKZF3 PPP1R18 LY86 ATP6V1A SYNE2 B2M MYL12B LAT GRPEL1 BTG1 CD1C CST3 CYRIB ZNF281 BEST1 ATP5PD VPS13C PRDM1 NFE2L2 MXD1 RASSF4 PTGIR OSBPL8 CD151 RPLP0 PPP1R14A NHERF1 TMX1 TPM3 TAP1 CTBP2 FHIT TEX9 RIC3 OGA PRNP TUBGCP2 NR4A2 CCDC88A LILRA5 STAT3 TGFB1 BOD1L1 SLC25A3 ENY2 EIF4A2 RAB30 RPL18 ACTG1 RPL22 CD244 STAT4 BTK PPM1K BIN2 MBD4 NMI ACADVL CLEC2B RPL30 SYTL3 IGF2R SVIL RPL24 RHBDF2 RNF213 AGTPBP1 H2AC6 SPCS3 NT5C GUCD1 CMTM6 SLC2A1 NINJ1 PID1 CTSS LSM6 ITPK1 ID3 ITGA6 RWDD1 SP100 ANAPC11 ARPC2 AZI2 CD4 CPPED1 GGA2 BDP1 PABPC1 ITM2B TRERF1 PRDM4 CD5 CCNL1 PRKD3 SNX6 MAP3K1 ADAM10 PRKAG2 CLIC3 COMMD7 RGCC DAPP1 NABP1 IMPDH1 NADK OS9 SLC16A6 MTF1 DUSP6 ANXA5 FCRL1 UHRF2 RTN1 YWHAB ARHGAP17 CD79A TNFAIP3 SUSD1 TSEN34 HPSE ATP2B1 FGFBP2 LAMP2 RPL32 EMB MARF1 S100A8 SELENOH DSTN DENND10 PLD4 RNPEP RNASE2 SEM1 E2F5 KDM4B POR PPA1 SAT1 MARCHF1 PARP1 IGSF6 TXNDC17 MTSS1 ADAM15 SEL1L3 SLC16A3 UBE2D1 LGALS3 CMTM3 NEDD8 GYG1 CFLAR

Column: 12859_2022_4817_MOESM5_ESM.xlsx-sc2marker_DB_B-gene
Caption: cell type and data set are provided in Additional files 1, 2, 3, 4, **5**  Additional file 5: Results of markers detection for HCA-PBMC dataset with sc2marker and other competing methods
Genes (271): CXCR5 GOLPH3 ECE1 CIITA TGFB1 STIM1 LAP3 CD69 CD96 PTPN11 SBDS CCL28 PEBP1 LAIR1 KLRB1 IL27RA CLPTM1 TMX3 TM7SF3 FLOT2 HMGB1 CD84 IGF2R HLA-DRB1 IL6ST IL17RA CD320 C1QBP VSIR ADAM17 NR4A2 CKLF HNRNPU MSN TGFBR2 CCL5 TNFSF10 PSEN1 CD164 ITGAM NOTCH2 PTPRC ST6GAL1 SIVA1 IL13RA1 SLC52A2 ITGAX TNFSF12 SLC44A1 CMTM6 B4GALT1 PCDH9 CD82 GPI GCNT1 HSPA5 CCND2 CD38 AIMP1 LGALS1 PIEZO1 CD200 AAMP CD3G NAMPT CD99 RPL13A TMEM123 P2RY8 SPPL2A ITGB2 APP ADAM28 SEMA4D BMPR2 CD81 SIGLEC10 HSPB1 SIT1 S100A9 SLC2A1 RAC1 ROCK1 PDLIM2 CMTM7 CD53 HCST CD83 PDE4B PLXNA3 IL16 IL4R CAST ENTPD1 USP14 ABCG1 SLC16A4 FCER1G MR1 NR3C1 CNR2 ICAM2 CD3E GPM6B STK10 ICOSLG ATP1B3 CCR6 CALR HSPA8 RPS19 ZDHHC5 SLC38A1 SLC12A9 IFNAR1 ERP29 MILR1 APLP2 ITGB1 GABBR1 ITGB7 P4HB CD46 SLC3A2 PRNP TGFBR1 TFRC NCKAP1L HLA-DRA CD24 LAMP1 PGP XPOT CD22 ITM2B CD74 BTLA CYBB ATRAID CCL4 STX2 LPAR5 CD79A CNTNAP2 SLAMF6 ANO6 IL7 FCER2 CD2 GPR160 FURIN ABCC1 BST2 SELL IL10RA ITGAE S100A8 STX4 CAP1 CD86 TLN1 ALCAM FCRL3 CD63 CD79B CYSLTR1 PDIA3 PTPRK LYST HSP90AA1 HSP90AB1 SLC16A7 LRPAP1 B2M CD180 TRPV2 AGTRAP QSOX2 CTSD CORO1A GRK5 IFITM3 ITGA4 PSTPIP1 P2RY10 GPR18 CD44 PTGER4 CD14 ADGRE5 CD68 RALA ITGAL CTSB NPTN S1PR1 PDE4D CD1C SLAMF1 CLEC2D C11orf24 CD19 TNFRSF13B MYO9B GRN GPR183 NCR3 LNPEP HSPA9 CD72 BSG ATP5F1B CNP ADAM8 NT5E CD2AP TRAF3 CEP290 FCGR2B EPHB6 IL2RG CLIC4 M6PR CD37 LAMP2 EBAG9 TNFRSF1B MS4A1 CR2 CD48 GYPC PDIA4 LSM1 CD47 SYK CD40 FCGRT TNIP1 SULF2 ADAM10 AREG PLXNC1 RYK IFNGR1 EZR ANXA5 ATP6AP2 TNFRSF13C P2RY14 FERMT3 SLC6A6 LTB CD2BP2 ATP1A1 CD3D CD70 NCOR2 PTPRJ RHBDF2 IL7R ARSA SCARB2 SP1 SLC39A6 GPR65 BACE2 CD247 PECAM1 MIF LY9 CD27

Column: 12859_2022_4817_MOESM5_ESM.xlsx-sc2marker_DB_CD4T-gene
Caption: cell type and data set are provided in Additional files 1, 2, 3, 4, **5**  Additional file 5: Results of markers detection for HCA-PBMC dataset with sc2marker and other competing methods
Genes (269): CMTM6 LRPAP1 CD74 SLC39A6 ICOS IL16 CD99 CAP1 SELL CD28 CD81 PDE4D CALR TRPV2 SULF2 SCARB2 CD7 BSG HMGB1 TNFSF12 TNFRSF14 IGF1R STX4 CCL4 NAMPT TNFRSF25 GPR160 TRAF3 TNFSF13B GOLPH3 ATP5F1B RC3H2 IL17RA HSP90AA1 HSPB1 CMTM7 ITGB7 ERP29 CCR7 LAP3 EZR CD27 B4GALT1 CD69 FBLN5 DPP4 NOTCH2 SPPL2A CD226 LNPEP TNFRSF4 IFNAR1 RPL13A CD47 PDIA3 CD55 CD79B RAC1 AREG SLC6A6 GABARAPL1 ERP44 ITGA5 ARSA CD4 TFRC NR3C1 CNP ADGRE5 NR4A2 PDIA4 CMTM3 CD164 CD96 IL23A MYO9B CD320 CYBB FCER1G LTB CD53 S100A9 SBDS HNRNPU SEMA4D MIF EPHB6 CEP290 IFITM3 B2M ITGAL FURIN GDF11 CD46 P4HB CYSLTR1 IL10RA SIVA1 IL12RB1 BMPR2 SP1 CCL28 APLP2 HCST P2RY10 PTPRC ITGB2 CD82 NCKAP1L PTPRJ TSPAN32 ICAM2 IL7R PGP RPS19 HLA-DRB1 CLPTM1 EPHA4 CD40LG ATP6AP2 ADAM8 TNFSF10 KLRG1 LGALS1 FCGRT S1PR1 SLCO3A1 HSPA9 S1PR4 ITM2B ANXA5 USP14 AGTRAP IFNGR1 FLOT2 SLC12A6 CORO1A HSPA5 CCR6 TRAT1 ABCC1 TMEM123 PECAM1 VSIR HSPA8 PTGER4 PRNP HLA-DRA SLC3A2 CD3E ENOX2 GABBR1 ANO6 TGFBR3 CLEC2D IGF2R C1QBP RPS6KB1 STIM1 AAMP CD63 IL2RA HSP90AB1 STK10 CD2BP2 PIEZO1 ECE1 CD5 FERMT3 CCND2 MSN ZDHHC5 LSM1 CD2 SPN ITGA6 IL4R ATP1A1 CD37 TNFRSF1A TM7SF3 CAST SLC52A2 TMIGD2 CD44 GPR183 CMTM8 SLC41A1 XPOT ITGAE GRN CD3D GDI2 PTPN11 GPR65 JAML PDLIM2 ADAM17 NCOR2 CD84 ATP1B3 ANO9 MR1 SLAMF1 IL2RB SCO1 GYPC IL2RG P2RY8 CD6 TLN1 ITGA4 BST2 CKLF CD48 STX2 LY75 SLC8B1 HSPD1 M6PR IL6ST ADAM10 SIT1 LAMP2 ADA KLRB1 ATRAID TGFB1 CD2AP NPTN SLC44A1 GPI TGFBR2 CD3G LAIR1 SELPLG IL27RA TNFRSF1B ROCK1 IFITM1 PSTPIP1 PLXNA3 GSS GPR174 CCL5 PRKCA APP FAS CTSD SLC4A7 LAMP1 SLC38A1 ATP6V0A2 LYST TGFBR1 SLC12A9 PSEN1 LY9 CTSB ABCA7 PDE4B TMX3 S100A8 ITGB1 PGRMC1 PEBP1 CD247 GPR171 TNIP1

Column: 12859_2022_4817_MOESM5_ESM.xlsx-sc2marker_DB_CD8T-gene
Caption: cell type and data set are provided in Additional files 1, 2, 3, 4, **5**  Additional file 5: Results of markers detection for HCA-PBMC dataset with sc2marker and other competing methods
Genes (266): LAMP1 TMEM123 S1PR4 CNP TGFBR3 LYST B2M ITGA6 PTPN11 ADGRE5 GRN SLC12A9 B4GALT1 TMX3 ADAM17 CALR PGRMC1 SLCO3A1 LNPEP CD69 P4HB KLRB1 GYPC NCOR2 LGALS1 GSS PDIA4 SLC38A1 HSP90AA1 SLAMF7 GPR183 LY75 ADA CD74 FCRL3 CXCR3 TFRC IGSF8 ST6GAL1 HSPA8 ATP1B3 TNFRSF25 IL4R ENPP4 FLOT2 SELL PSEN1 IGF2R NR3C1 TRAT1 CLEC2D IL17RA CD48 CCND2 RAC1 SEMA4D GPR65 ITGB7 BSG TGFBR2 SCARB2 IL2RG ANXA5 TNFRSF1A IFITM1 IFNAR1 CD82 CD28 S100A9 PDLIM2 TNIP1 CD3E ABCA7 NT5E ADGRG1 SELPLG ERP44 ENOX2 ATP5F1B CEP290 GDI2 CLPTM1 IFNGR1 NOTCH2 CAST CD81 GABARAPL1 HLA-DRA CD2 LAIR1 ITGA4 AGTRAP TMIGD2 CD63 LPAR6 FERMT3 C1QBP CD27 CD79A SBDS HLA-DRB1 SULF2 SLC52A2 ABCB1 CD3G ADAM8 IL27RA TM7SF3 NCKAP1L PTPRJ RHBDF2 SLC12A6 ANO6 XPOT ICAM2 PTPRC SLC39A6 CCL4 S1PR1 FCGRT PRKCA PRNP HSPB1 SCO1 SIT1 CD226 CMTM6 TNFSF10 CD47 GPM6B CD44 P2RY10 GOLPH3 CD84 CD8B APLP2 SLAMF6 CD164 HSPD1 TRAF3 CTSD PECAM1 AAMP AMIGO2 MIF S100A8 CD320 FCGR3A CKLF ATP6AP2 KLRD1 CD14 SPN ITGAL VSIR SP1 PEBP1 ATP1A1 ATRAID LAMP2 GPI HSP90AB1 FAS SPPL2A AIMP1 STX4 ERP29 ITGA5 ITGB1 IL21R PTGER4 CD2BP2 CMTM3 MYO9B TGFB1 SLC6A6 IL16 CD46 PLXNA3 KLRC2 EZR SLC8B1 MSN GPR174 NR4A2 F2R CD53 CD5 ROCK1 CD3D CX3CR1 HCST PDE4B BMPR2 PGP LTB SLC16A7 EPHB6 LY9 NAMPT HSPA5 HNRNPU ARSA JAML PIEZO1 FCER1G CAP1 TNFSF12 ADAM10 TLN1 CCL5 NOTCH1 TNFRSF1B IL10RA GPR171 LAP3 LRPAP1 FBLN5 CD248 P2RY8 ZDHHC5 GDF11 SLC4A7 CMTM7 BST2 ECE1 IFITM3 IL7R ITM2B CCR7 TSPAN32 CD6 GPR132 CTSB CD55 CD99 SLC3A2 ITGAE ABCC1 RPS19 MR1 SIVA1 IL2RB ITGB2 COL6A2 CYBB SLC41A1 CORO1A CD8A KLRG1 IL6ST CD79B RPL13A PSTPIP1 ITGAM CD96 KLRK1 LAG3 CD37 CD7 CD247 M6PR S1PR5 NPTN GRK5 CCL28

Column: 12859_2022_4817_MOESM5_ESM.xlsx-sc2marker_DB_mono-gene
Caption: cell type and data set are provided in Additional files 1, 2, 3, 4, **5**  Additional file 5: Results of markers detection for HCA-PBMC dataset with sc2marker and other competing methods
Genes (392): RPL13A IL18BP NOTCH1 CCR1 SLC7A5 PDGFC IL13RA1 FCAR PDE4D SLC4A7 CAP1 ITGA5 ADGRE3 B2M ITGAX RPS19 PPBP STEAP4 SIVA1 ERP44 IL6 CD79B TNFSF10 AIMP1 CSF3R IL10RB TMEM123 SLC12A9 PRKCA NFAM1 THBS1 RYK TRPV2 SEMA4D LYST CSF2RA FLVCR2 LRPAP1 ECE1 GABARAPL1 CD7 FURIN SLC46A2 CD68 NPTN EPS8 FZD1 IL15 LTB4R CCRL2 F5 GPR65 PF4 LSM1 FCGR3A PEMT JAML MSN ABCA7 PTGER4 ITGA4 ATRN LTB CSF2RB IGFLR1 GPR132 RALA PTAFR HSPA8 TMEM102 SELL SCARB2 CYSLTR1 CD2 GPR84 LRP1 CD1D DAG1 IL18 IL12RB1 ENG VIPR1 FERMT3 CALR CYBB ANPEP HYAL2 CD164 IFITM3 EPHB6 STIM1 KLHL20 CNP NECTIN2 SELPLG PSTPIP1 IRAK2 GRN SORT1 FCGR2B TM7SF3 DAGLB ANO6 GDI2 GOLPH3 TLR2 PTPN11 SLAMF7 CD74 TRIP10 ACVR1 CYSLTR2 MS4A6A HCST CD81 CD33 CD36 PLAUR ICAM2 KLRB1 CD44 CD82 XPOT CSF1R MR1 RAC1 PVR CD47 HSPA5 VEGFA M6PR PRR3 ADAM28 LAMP1 IL1RN RPS6KB1 THBD PLXNB2 TNF REEP4 IGF2R ADAM17 MYO9B CLPTM1 LGALS1 BMPR2 SLC8B1 HLA-DRA RHBDF2 PILRA CD1C ARSA C5AR2 PECAM1 CX3CR1 ALCAM CD4 LY75 EPHB2 ENTPD6 ENOX2 PTPRC GYPC IL27RA ADGRE2 SLC31A1 TSPAN32 IDE TIMP2 ERP29 IL2RG FCGR1A PDE4B TNFSF12 NR4A2 IFITM1 APLP2 ADAM10 SLC39A6 IL3RA SLC8A1 F11R PDIA4 TNFSF13B TFRC ABCA1 GPR162 SIGLEC10 CEP290 ADA IFNAR1 PLXND1 AGTRAP ATP1A1 TRAF3 SPPL2A SLC16A6 CLEC12A BACE1 STK10 BST2 EZR ADAM8 S100A9 CD40 SYNJ2BP CMTM6 SLC44A1 CORO1A C1QBP RELL1 CD2AP LILRB4 BSG MYOF DSC2 GGT1 RC3H2 ATP1B3 CCR2 GPR160 ITGAV TNFRSF8 MSR1 CD180 CCL5 CCL4 STX4 CD48 GPI SEMA6B GABBR1 APP NOTCH2 GPR183 SLC52A2 CMTM7 FFAR2 PRNP ST6GAL1 IL4R FUT4 HSPD1 EREG IL10RA CD99 GRK5 CXCL16 GSS ACVR1B ATP6AP2 SLCO3A1 CCND2 NR3C1 CD151 IL1RAP C5AR1 TNFRSF14 TNFRSF1B PDIA3 ICAM1 ADGRE1 LAP3 ROCK1 HAVCR2 VSIR TLR4 ADGRE5 NAMPT HSP90AB1 P2RY8 SDC4 CD84 SBDS CD14 FCGR2A LAIR1 S1PR4 NUP85 SLC3A2 CMTM3 IL6ST ATP5F1B IL17RA SLC23A2 CD46 GAB2 IL16 IL7R MIF SP1 SULF2 ABCC1 ADAM9 OLR1 CD55 CD163 CLEC2D SLC16A7 CD83 CTSD LNPEP TNFRSF1A ENTPD1 CIITA SYK C3AR1 PDLIM2 CTSB FAS CD38 HSPA9 FCER1G CTSL CD2BP2 HNRNPU MCOLN1 CD3D SCARB1 ZDHHC5 TLN1 ANXA5 S100A8 INSR SIGLEC1 FLOT2 IFNGR1 ICOSLG IL15RA PTPRJ PGP STX2 SLC9A1 B4GALT1 TTYH3 P4HB ITGB7 SCO1 LDLR CEACAM3 ITM2B ITGAE PEBP1 C11orf24 FCGRT HSP90AA1 TMX3 CD9 SEMA4A ITGB2 ITGB1 ITGAM PSEN1 HSPB1 SLC12A7 CD86 FPR2 HLA-DRB1 CD53 CLIC4 TNFRSF10B LPAR2 IGSF8 LPAR6 P2RX7 TGFBR1 HBEGF ACVR2A ATRAID GCNT1 SLC6A6 MICB LAMP2 NCOR2 CMKLR1 ITGAL CD69 CD63 PLXNC1 CD93 NCKAP1L SLC12A6 SLC11A2 PIEZO1 HMGB1 CD99L2 CKLF CAST MILR1 TNIP1 AAMP TGFB1

Column: 12859_2022_4817_MOESM5_ESM.xlsx-sc2marker_DB_NK-gene
Caption: cell type and data set are provided in Additional files 1, 2, 3, 4, **5**  Additional file 5: Results of markers detection for HCA-PBMC dataset with sc2marker and other competing methods
Genes (288): USP14 PTPRC CXCR2 RAC1 IL16 NCOR2 HSP90AA1 FERMT3 SYK CCL5 AGTRAP CLEC2D HSP90AB1 TNFRSF14 GDF11 TNFSF12 XCL1 JAML TMEM123 CMKLR1 CYSLTR1 LAMP1 S1PR4 KIR2DL3 NCAM1 CD46 CEP290 LYST NCR3 CD63 S1PR1 NAMPT KLRD1 HNRNPU KLRB1 CD38 ECE1 TMIGD2 LAG3 GRK5 HSPA5 SELPLG CALR ABCA7 APLP2 ADA TNFRSF4 HCST TNFRSF1A TMX3 CD48 EZR EPHA4 GPR183 IL27RA MIF IL12RB1 GABARAPL1 SLC44A1 B2M KLRC1 CNNM3 CD37 PLXND1 LAIR1 IFNAR1 GYPC CMTM6 IL18RAP HLA-DRA SIVA1 IL17RA TNFRSF25 TLN1 HSPD1 LPAR6 IL18R1 PDLIM2 CD8A TGFBR2 GPR174 TM7SF3 KLRG1 NAALADL1 ITGAL ABCB1 LGALS1 HSPA8 ADAM8 TNFRSF18 FURIN SEMA4C ADGRG1 SLC12A6 PRNP RPS19 CAP1 CD226 RAMP1 CD83 COL6A2 GDI2 CD6 PEBP1 CD320 PTPRJ SLCO4C1 SLAMF6 TRAF3 RPL13A IL10RA NCR1 SLC16A6 HAVCR2 ARSA SLC2A1 ATP6V0A2 CD99 ROCK1 SLC52A2 CD3E ITGAE CD7 KLRK1 SP1 LTB EBAG9 IL6ST CLEC12A CRIM1 ATP5F1B NCKAP1L GOLPH3 PDGFRB GPR65 PSEN1 HEG1 NOTCH2 SPPL2A PTGDS HSPA9 TGFBR1 PIEZO1 PRKCA SELL ITGA4 NR3C1 CX3CR1 CTSD CD81 SPN TNFSF10 CD3G IL21R IL18 ST6GAL1 RALA ATRAID IFITM3 SCARB2 PDE4D ADAM17 SLC41A1 TGFB1 CD2 IGF2R ITGAM CD247 PDE4B C1QBP B4GALT1 PGRMC1 VIPR2 CORO1A TFRC SLC6A6 GPI PDIA4 LAMP2 TGFBR3 NOTCH1 STK10 CD84 ERP29 ICAM2 ATP1B3 LNPEP SLC38A1 CCL28 LAP3 REEP4 AIMP1 IL7R MSN CHRNB1 NPTN BSG KLRC3 IL2RG HSPB1 CD14 CKLF ATP6AP2 CD2BP2 NMUR1 ITGAX GRN STX2 CD164 HMGB1 FAS FCGRT S100A8 LTB4R CD47 CCL4 CYBB CD3D BST2 PECAM1 SLCO3A1 AREG PAM THBS1 CD69 F2R FCER1G S1PR5 VSIR ITGB1 ATP1A1 TNFRSF1B RHBDF2 TNFSF14 RYK SEMA4D ADGRE5 ADGRG5 GPM6B TSPAN32 STX4 CD55 CAST CD44 FCRL3 SLAMF7 ERP44 ANXA5 NR4A2 SYNJ2BP IL2RB LY9 ITGB7 CD79B TNIP1 ADAM10 CD151 CD74 LSM1 KLRC2 ENPP4 P2RY8 PSTPIP1 ANO6 P4HB LRPAP1 S100A9 CD53 CD96 TRPV2 RC3H2 CCND2 IL4R IFNGR1 IFITM1 CTSB ITGB2 HLA-DRB1 ERBB2 FASLG PDIA3 ITM2B POMC XPOT FCGR3A STIM1 SCO1 AAMP

Column: 12859_2022_4817_MOESM5_ESM.xlsx-sc2marker_DB_DC-gene
Caption: cell type and data set are provided in Additional files 1, 2, 3, 4, **5**  Additional file 5: Results of markers detection for HCA-PBMC dataset with sc2marker and other competing methods
Genes (388): ATRAID POMC ATP1A1 IL12RB1 FCER1G SORT1 ITM2B HSPA9 SLC16A7 ICOSLG NUP85 IGSF8 FLOT2 SYK GYPC ITGB1 VIPR1 LRP1 ST6GAL1 ICAM2 MIF CD46 CD38 SLC8A1 CTSB NRP1 IDO1 TNFSF12 SIGLEC10 RELL1 CD72 HSP90AB1 SIVA1 ANO6 CAST FURIN SPN PLXNB2 SBDS VEGFA PTGDS CSF1R TTYH3 FERMT3 RPS19 CKLF ADAM8 PTPRJ TLN1 PECAM1 PLXNA4 ENPP4 B4GALT1 RPS6KB1 CD99 TNFRSF21 AXL ATP6V0A2 NECTIN2 ADA TMIGD2 CMKLR1 C1QBP PDIA3 TNFRSF10B NOTCH2 CD151 CCL5 SLC38A1 IL13RA1 CD48 EBAG9 LAIR1 CAP1 GPM6B CYSLTR1 EPS8 PILRA STIM1 HSPD1 MYO9B TRPM4 HTR7 LY75 RALA RPL13A IFNAR1 EPHA2 SELPLG SLC9A1 HBEGF ADAM9 SLC52A2 SEMA4D SLC6A6 CLEC2D B2M SLC7A5 CD83 TNFSF10 CD200R1 NR3C1 SLC12A9 P2RY8 STX4 MYOF CD63 RAC1 CCL4 BACE1 GAB2 TIMP2 ADAM28 ITGAL SLC8B1 CD2BP2 M6PR ROCK1 SP1 CD86 LTB4R CIITA SLC41A3 SLAMF7 FCGR2A RYK IL15 MSN THBS1 SLC11A2 CD99L2 NCKAP1L TMEM123 ATP1B1 CXCR3 NECTIN1 P2RX7 CSF2RA CCND2 ITGB7 PLAUR F11R PTPRC ITGA4 CX3CR1 DPP4 SEMA7A MSR1 MILR1 CD1D HSPA5 PIEZO1 GRN NR4A2 HSPA8 LAMP1 LILRB4 POLR1G FLT3 TFRC CMTM7 FCGRT ANXA5 LTB LSM1 IL1R1 CD93 CEP290 PRKCA PGRMC1 RHBDF2 LDLR GPR160 CD84 CD2 PEMT MS4A6A ATP5F1B TNFSF13B CD55 PTPRO BST2 CMTM3 GDI2 TRIP10 HLA-DRA CD37 CD164 CMTM6 CD1E LRPAP1 AIMP1 GCNT1 INSR IL18BP SCARB2 PGP ENTPD5 IL18R1 SLC39A6 IL2RG OLFM1 CD1B PTGER4 NFAM1 FCER1A TSPAN32 CALCRL DAGLB CYBB HMGB1 CD163 SLC44A1 GPR65 LY9 CALR CNNM2 C11orf24 ERP29 APP GSS TRPV2 CRIM1 ENTPD6 IL1R2 SLC23A2 IFNGR1 CD74 PLXND1 TLR4 ITGAM DAG1 IL27RA PLVAP ERP44 EREG IGFLR1 CD36 S1PR4 HNRNPU NCOR2 CD47 TMEM102 IL17RA P2RY14 ENTPD1 TNFRSF1A MCOLN1 GAS6 KLHL20 CD320 FCGR1A IL6ST CYSLTR2 ABCC1 CORO1A CD53 P2RY6 LYST TNFRSF1B CLEC12A SLC2A1 CCR2 TGFBR1 USP14 CSF3R CHRNB1 ATP1B3 SELL ITGAE AMIGO2 ARSA ITGAV REEP4 STX2 HSP90AA1 CLPTM1 SIT1 IGF2R ADGRG6 ITGB2 SERPINF2 PDIA4 LPAR6 ADGRE2 STK10 SCARB1 CD22 PRNP GPR183 LAP3 TGFB1 PDE4B CD14 TNFSF9 CD33 ADGRE5 LGALS1 HLA-DRB1 TMX3 S100A9 TNIP1 ENG P4HB HYAL2 NAMPT TNF ADAM17 TNFRSF14 FCGR2B LPAR2 SEMA4A ALCAM HSPB1 APLP2 BMPR2 MICB ABCA7 IL3RA PRR3 ADGRG5 IL4R PSTPIP1 PTAFR NPTN IL18 CXCL16 GABBR1 IDE PEBP1 SLC12A7 ATRN ZDHHC5 TLR2 PLXNC1 EPHB1 JAML SCO1 CNP CD81 CD226 CTSD CD2AP MRC1 CCR1 GPR162 IFITM3 CD1C FZD1 HCST CD180 THBD SIGLEC1 CD4 ICAM1 LAYN BTLA IL16 ITGAX SLC31A1 CDH1 VSIR TM7SF3 S100A8 ENOX2 ADAM10 GFRA2 AGTRAP CSF2RB SULF2 EZR ANPEP TGFBR2 SLC12A6 NOTCH1 IL10RB PDLIM2 AAMP CD44 GPI FUT4 LNPEP SLC3A2 HAVCR2 SLCO3A1 IL10RA AREG CD68
